Source: Rummagene, which extracts columns of genes from supplementary tables. Genes are given as human symbols even where the study used another organism, and not in the table's order.

Genes (39): BID TDRD5 LUZP4 SERPINA1 CILP2 CXCL2 PNLDC1 MAP1LC3C TXNIP SLC2A3 NOP14 RRM2 CXCL3 TDRD7 POP1 LRRFIP2 SIX2 ATG101 KCNJ14 CELF4 KHDC1L ATP6V1G2 PPARGC1A ULK3 FDFT1 MPP2 ZFP69B RIMKLB CXCL8 ABCC1 CXCL11 PEBP1 CXCL9 VLDLR DAPK1 NFS1 CXCL10 ATF3 TSC1
Column: Table_1.xlsx-Supplementary_Table2-183_genes_from_multiple_signaling_pathway
Caption: for risk-related genes (RRGs) using Lasso regression and random forest ( Figures 6D–F ; **Supplementary Table S20**)  The risk related genes  Click here for additional data file

Genes (42): MGP CBLN3 DGKB CCN1 DOCK3 TSPYL5 PYGO2 EXO1 LAMC1 POSTN PIP4K2B PLCB2 HOXD12 PDE6B ALDOB PTPRK AGMAT CTNNA1 MTMR7 HAUS6 STIL RNF25 TPM1 ENPP2 GPX2 ACADL SAPCD2 SGPP2 DNAJB13 PCOLCE2 HDC GSTM5 CDS1 GPX3 GSTM2 PLA2G2D PDE1B GSR MAT1A CPT1C FTCD GAMT
Column: Table_1.xlsx-Supplementary_Table2-Unnamed_2
Caption: for risk-related genes (RRGs) using Lasso regression and random forest ( Figures 6D–F ; **Supplementary Table S20**)  The risk related genes  Click here for additional data file

Genes (37): TSPAN11 DNAI4 CRIP2 HOXD9 AXIN2 FGF2 ADORA3 NOG NGF RETNLB UCN SLC10A2 CPA3 UTS2 NAT1 RUNX3 SYT3 MFNG VIP NOX4 CXCL13 ADIPOQ TNFRSF17 ESM1 PLCG2 PRRX2 CPM FCRL2 EDN3 NGFR F2RL1 FABP4 INHBA CLEC10A OXTR CCL22 GPRC5B
Column: Table_1.xlsx-Supplementary_Table2-Unnamed_4
Caption: for risk-related genes (RRGs) using Lasso regression and random forest ( Figures 6D–F ; **Supplementary Table S20**)  The risk related genes  Click here for additional data file

Genes (38): SFPQ PLK1 GPR141 TIMP1 VEGFA MAGEF1 MS4A1 POLG TUBE1 MC1R CXCL1 CCNB1 DMC1 IGFBP3 TERF2IP MPC1 TP53BP1 VPS35L SCARA3 PCSK5 ALYREF RPN2 CD1B RBM17 CELF1 CRTAM CLU CCL28 TAFA1 ACTR8 NPR3 CD36 ADH1A FOXM1 USP7 PSMD6 CALB2 PIGR
Column: Table_1.xlsx-Supplementary_Table2-Unnamed_6
Caption: for risk-related genes (RRGs) using Lasso regression and random forest ( Figures 6D–F ; **Supplementary Table S20**)  The risk related genes  Click here for additional data file

Genes (66): MPP2 KHDC1L MAGEF1 CILP2 SYT3 MC1R PLCG2 NGFR GSR NGF FTCD FDFT1 PNLDC1 PSMD6 HOXD12 PYGO2 ATP6V1G2 MGP RBM17 CBLN3 POLG GPRC5B CD36 NOP14 CXCL1 PDE6B RIMKLB ACTR8 UCN GSTM2 KCNJ14 GAMT CLU CELF4 PDE1B DAPK1 TERF2IP LUZP4 AXIN2 CDS1 CCL22 CD1B CXCL2 DOCK3 CTNNA1 NOG HOXD9 PCOLCE2 CRIP2 CCNB1 MFNG PIP4K2B AGMAT ACADL CPT1C GPX3 FABP4 PPARGC1A MAP1LC3C CXCL3 ADIPOQ NAT1 SFPQ SERPINA1 TSC1 SIX2
Column: Table_1.xlsx-Supplementary_Table3-The_information_of_66_genes
Caption: for risk-related genes (RRGs) using Lasso regression and random forest ( Figures 6D–F ; **Supplementary Table S20**)  The risk related genes  Click here for additional data file

Genes (122): ENPEP SLC12A6 ATXN2L FBN1 ASXL2 PCSK5 HNRNPUL1 OAS2 CUL3 MYO7B WDR33 MAP3K2 LRRC36 FN1 RHBG TMEM63C PRUNE2 RBM25 DCAF4L2 MROH1 SPTBN1 REST ITPRID2 SLC43A3 PDE3B VWA5B1 QTMAN PPARGC1B SYNRG CASR ERF SEC61A1 GJB3 PFAS SSBP3 POMT2 PIEZO1 PPP1R12B ZNF326 PLXNB2 TTI1 POLE PARP14 XKR4 MTR OSBPL5 ASXL1 RABGGTA GGT5 MARVELD3 GPR161 OR2B2 SYVN1 DISP3 TTC21B KCNJ5 NOTCH1 HR B4GALNT4 SMARCAL1 BAZ1B VPS8 KIAA0408 CRYBG3 PPP2R3A HECW1 CLIP3 POLG PELP1 OLFML2A PLXNB1 FAM120B ZNF521 ATOSA PCDHA2 GLIS3 TICAM1 OR8H2 THRB SV2C EXOC3 NBEAL2 APC HEATR1 MUC6 DSCAM RNF123 PDZD2 CARMIL2 PHF1 HTT DLAT MYO5B RNF145 GABRA1 SFSWAP IQSEC1 SIGLEC10 COL27A1 SLC23A1 SLFN5 ACTA1 PLXNA4 CTAGE9 CEP131 SLC12A2 NTRK2 MAN1A2 BRWD3 IGSF3 DICER1 LRTM3 PTPN13 TBC1D10B MTUS1 PCNX3 CROCC NCOR1 BCOR KLHL6 SH3TC1 ATAD2B
Column: Table_1.xlsx-Supplementary_Table9-The_insection_mutation; Table_1.xlsx-Supplementary_Table10-The_mutation_related_to_survival
Caption: for risk-related genes (RRGs) using Lasso regression and random forest ( Figures 6D–F ; **Supplementary Table S20**)  The risk related genes  Click here for additional data file

Genes (15): CALCA MMP3 TG FGF19 GRP CXCL8 WNT11 NR0B2 MME ABCC2 WNT2 CXCL11 MUC5AC MMP1 FABP6
Column: Table_1.xlsx-Supplementary_Table12-The_Gene_signature_of_A
Caption: for risk-related genes (RRGs) using Lasso regression and random forest ( Figures 6D–F ; **Supplementary Table S20**)  The risk related genes  Click here for additional data file

Genes (35): B3GNT7 NR1H4 SLC26A3 CLCA1 CXCL12 SCG2 CR2 CHGA OMD PRELP PPARGC1A UGT2B15 VIP CD79B ADH1C SLC51B SLC51A KIT CD79A CHGB CPA3 OGN HSD17B2 SST ADCY5 HSD3B2 SLC4A4 GCG ADH1B UGT2B17 CHST5 CXCL13 MUC4 CCL19 CCL8
Column: Table_1.xlsx-Supplementary_Table12-Unnamed_2
Caption: for risk-related genes (RRGs) using Lasso regression and random forest ( Figures 6D–F ; **Supplementary Table S20**)  The risk related genes  Click here for additional data file

Genes (44): CXCL11 CEL KRT7 IL23A COMP IL1A AQP5 MUC6 SPRR1A MMP1 SPRR1B IL11 MUC5AC CXCL3 DSG3 MMP7 ABCC2 CYP4X1 CXCL8 SPRR3 TNNI3 ADAMTS12 CSF2 KRT6A APOA2 OSM SLCO1B3 REG3A CSF3 REG1A MMP10 WNT2 ALDH3B2 KRT6B NR0B2 FGB SLC22A11 PCSK9 MMP3 TG CXCL5 FABP6 CXCL6 FGF19
Column: Table_1.xlsx-Supplementary_Table13-The_Gene_signature_of_B
Caption: for risk-related genes (RRGs) using Lasso regression and random forest ( Figures 6D–F ; **Supplementary Table S20**)  The risk related genes  Click here for additional data file

Genes (55): HPGDS OGN CCL8 GNG13 SCNN1G HSD17B2 PRELP HSPB7 CNN1 ABCG2 MAOB TAC1 NTN1 ACTG2 GCG ANPEP ADH1B GSTA1 ADH1C CA2 BCHE CHGA CD79A PYY MYLK SST SULT1A2 SLC26A3 GNG7 UGT2B15 UGT2B17 LMOD1 ACKR1 MYH11 UCHL1 CLU SLC51B HSD3B2 NR1H4 SLC9A3 UGT2A3 SLC51A CALB2 SLC4A4 ADCY5 AOC3 CHGB SCG2 B3GNT7 CD79B GNAO1 VIP KIT MB CCL19
Column: Table_1.xlsx-Supplementary_Table13-Unnamed_2
Caption: for risk-related genes (RRGs) using Lasso regression and random forest ( Figures 6D–F ; **Supplementary Table S20**)  The risk related genes  Click here for additional data file

Genes (31): IL6 ACAN ADAMTS4 ADAMTS12 MUC6 LBP MMP3 DKK2 SPRR1B THBS2 CXCL5 CXCL8 P4HA3 KRT6B MUC5AC CYP1B1 COL5A3 WNT2 ADAMTS2 FABP6 DKK4 SBSPON MMP13 OSM IL11 MMP1 CSF3 SERPINE1 COL11A1 COL9A3 DKK1
Column: Table_1.xlsx-Supplementary_Table14-The_Gene_signature_of_C
Caption: for risk-related genes (RRGs) using Lasso regression and random forest ( Figures 6D–F ; **Supplementary Table S20**)  The risk related genes  Click here for additional data file

Genes (17): SLC51B CYP3A4 SULT1A2 CNTFR PPARGC1A NR1H4 HSD17B2 HSD3B2 SLC26A3 UGT2B15 GSTA1 GCG UGT2B17 SST SULT1A1 SLC51A CYP2C18
Column: Table_1.xlsx-Supplementary_Table14-Unnamed_2
Caption: for risk-related genes (RRGs) using Lasso regression and random forest ( Figures 6D–F ; **Supplementary Table S20**)  The risk related genes  Click here for additional data file

Genes (12): NXPE1 MPP2 ODAD3 PPARGC1A ID1 PANX2 NGF NOG LRFN1 PCOLCE2 GABRD GAMT
Column: Table_1.xlsx-Supplementary_Table20-Risk_related_genes
Caption: for risk-related genes (RRGs) using Lasso regression and random forest ( Figures 6D–F ; **Supplementary Table S20**)  The risk related genes  Click here for additional data file

Paper: PMC10067602
